Paper: PMC10118112
Source: Rummagene, which extracts columns of genes from supplementary tables. Genes are given as human symbols even where the study used another organism, and not in the table's order.

Column: pone.0282575.s003.xlsx-Olfactory_receptors-S2_Table_Detailed_information_of_human_functional_OR_genes; pone.0282575.s003.xlsx-Olfactory_receptors-Unnamed_11; pone.0282575.s003.xlsx-Olfactory_receptors-Unnamed_25
Caption: 68 members. Detailed information of the human functional OR genes can be viewed in **S2 Table**  Detailed information of the human functional OR genes.(XLSX)  Click here for additional data file
Genes (391): OR10A2, OR10A3, OR10A4, OR10A5, OR10A6, OR10A7, OR10AC1, OR10AD1, OR10AG1, OR10C1, OR10D3, OR10G2, OR10G3, OR10G4, OR10G6, OR10G7, OR10G8, OR10G9, OR10H1, OR10H2, OR10H3, OR10H4, OR10H5, OR10J1, OR10J4, OR10J5, OR10K1, OR10K2, OR10P1, OR10Q1, OR10R2, OR10S1, OR10T2, OR10V1, OR10W1, OR10X1, OR10Z1, OR11A1, OR11G2, OR11H1, OR11H12, OR11H2, OR11H4, OR11H6, OR11H7, OR11L1, OR12D1, OR12D2, OR12D3, OR13A1, OR13C2, OR13C3, OR13C4, OR13C5, OR13C8, OR13C9, OR13D1, OR13F1, OR13G1, OR13H1, OR13J1, OR14A16, OR14A2, OR14C36, OR14I1, OR14J1, OR14K1, OR1A1, OR1A2, OR1B1, OR1C1, OR1D2, OR1D5, OR1E1, OR1E2, OR1F1, OR1G1, OR1I1, OR1J1, OR1J2, OR1J4, OR1K1, OR1L1, OR1L3, OR1L4, OR1L6, OR1L8, OR1M1, OR1N1, OR1N2, OR1Q1, OR1S1, OR1S2, OR2A1, OR2A12, OR2A14, OR2A2, OR2A25, OR2A4, OR2A42, OR2A5, OR2A7, OR2AE1, OR2AG1, OR2AG2, OR2AJ1, OR2AK2, OR2AP1, OR2AT4, OR2B11, OR2B2, OR2B3, OR2B6, OR2C1, OR2C3, OR2D2, OR2D3, OR2F1, OR2F2, OR2G2, OR2G3, OR2G6, OR2H1, OR2H2, OR2J1, OR2J2, OR2J3, OR2K2, OR2L13, OR2L2, OR2L3, OR2L5, OR2L8, OR2M2, OR2M3, OR2M4, OR2M5, OR2M7, OR2S2, OR2T1, OR2T10, OR2T11, OR2T12, OR2T2, OR2T27, OR2T29, OR2T3, OR2T33, OR2T34, OR2T35, OR2T4, OR2T5, OR2T6, OR2T7, OR2T8, OR2V1, OR2V2, OR2W1, OR2W3, OR2Y1, OR2Z1, OR3A1, OR3A2, OR3A3, OR4A15, OR4A16, OR4A47, OR4A5, OR4B1, OR4C11, OR4C12, OR4C13, OR4C15, OR4C16, OR4C3, OR4C45, OR4C46, OR4C5, OR4C6, OR4D1, OR4D10, OR4D11, OR4D2, OR4D5, OR4D6, OR4D9, OR4E1, OR4E2, OR4F15, OR4F16, OR4F17, OR4F21, OR4F29, OR4F3, OR4F5, OR4F6, OR4K1, OR4K13, OR4K14, OR4K15, OR4K17, OR4K2, OR4K3, OR4K5, OR4L1, OR4M1, OR4M2, OR4N2, OR4N4, OR4N5, OR4P4, OR4Q2, OR4Q3, OR4S1, OR4S2, OR4X1, OR4X2, OR51A2, OR51A4, OR51A7, OR51B2, OR51B4, OR51B5, OR51B6, OR51D1, OR51E1, OR51E2, OR51F1, OR51F2, OR51G1, OR51G2, OR51I1, OR51I2, OR51L1, OR51M1, OR51Q1, OR51S1, OR51T1, OR51V1, OR52A1, OR52A5, OR52B2, OR52B4, OR52B6, OR52D1, OR52E1, OR52E2, OR52E4, OR52E5, OR52E6, OR52E8, OR52H1, OR52I1, OR52I2, OR52J3, OR52K1, OR52K2, OR52L1, OR52M1, OR52N1, OR52N2, OR52N4, OR52N5, OR52R1, OR52W1, OR56A1, OR56A3, OR56A4, OR56A5, OR56B1, OR56B4, OR5A1, OR5A2, OR5AC2, OR5AK2, OR5AL1, OR5AN1, OR5AP2, OR5AR1, OR5AS1, OR5AU1, OR5B12, OR5B17, OR5B2, OR5B21, OR5B3, OR5C1, OR5D13, OR5D14, OR5D16, OR5D18, OR5F1, OR5H1, OR5H14, OR5H15, OR5H2, OR5H6, OR5I1, OR5J2, OR5K1, OR5K2, OR5K3, OR5K4, OR5L1, OR5L2, OR5M1, OR5M10, OR5M11, OR5M3, OR5M8, OR5M9, OR5P2, OR5P3, OR5T1, OR5T2, OR5T3, OR5V1, OR5W2, OR6A2, OR6B1, OR6B2, OR6B3, OR6C1, OR6C2, OR6C3, OR6C4, OR6C6, OR6C65, OR6C68, OR6C70, OR6C74, OR6C75, OR6C76, OR6F1, OR6J1, OR6K2, OR6K3, OR6K6, OR6M1, OR6N1, OR6N2, OR6P1, OR6Q1, OR6S1, OR6T1, OR6V1, OR6X1, OR6Y1, OR7A10, OR7A17, OR7A5, OR7C1, OR7C2, OR7D2, OR7D4, OR7E24, OR7G1, OR7G2, OR7G3, OR8A1, OR8B12, OR8B2, OR8B3, OR8B4, OR8B8, OR8D1, OR8D2, OR8D4, OR8G1, OR8G5, OR8H1, OR8H2, OR8H3, OR8I2, OR8J1, OR8J2, OR8J3, OR8K1, OR8K3, OR8K5, OR8S1, OR8U1, OR8U3, OR9A2, OR9A4, OR9G1, OR9G4, OR9I1, OR9K2, OR9Q1, OR9Q2

Column: pone.0282575.s004.xlsx-or_ksks-S3_Table_Collinear_tandem_and_proximal_duplicate_genes_among_human_functional_OR_genes
Caption: duplication. We, thus, next generated the gene duplication modes among human functional OR genes (**S3 Table**)  Collinear, tandem and proximal duplicate genes among the human functional OR genes.(XLSX)  Click here for additional data file
Genes (242): OR10A2, OR10A5, OR10A6, OR10G3, OR10G4, OR10G6, OR10G7, OR10G8, OR10G9, OR10H1, OR10H2, OR10H3, OR10H5, OR10J1, OR10J4, OR10K1, OR10K2, OR10Q1, OR10R2, OR10S1, OR10T2, OR11G2, OR11H12, OR11H6, OR11H7, OR11L1, OR12D2, OR12D3, OR13C2, OR13C3, OR13C4, OR13C5, OR13C8, OR13F1, OR13G1, OR14A2, OR14C36, OR14K1, OR1A2, OR1B1, OR1D5, OR1E1, OR1G1, OR1J1, OR1J2, OR1L1, OR1L3, OR1L4, OR1L6, OR1L8, OR1M1, OR1N1, OR1Q1, OR1S2, OR2A12, OR2A2, OR2A42, OR2A5, OR2A7, OR2AG2, OR2AJ1, OR2AK2, OR2B11, OR2B2, OR2D2, OR2F2, OR2G2, OR2G3, OR2G6, OR2H1, OR2J1, OR2J3, OR2L2, OR2L3, OR2L5, OR2L8, OR2M2, OR2M3, OR2M4, OR2M5, OR2S2, OR2T1, OR2T11, OR2T29, OR2T3, OR2T33, OR2T34, OR2T35, OR2T4, OR2T6, OR2T8, OR2V1, OR2W3, OR3A1, OR3A2, OR4A15, OR4A16, OR4A47, OR4B1, OR4C11, OR4C12, OR4C13, OR4C15, OR4C16, OR4C3, OR4C45, OR4C46, OR4C5, OR4D1, OR4D10, OR4D11, OR4D6, OR4E2, OR4F29, OR4F6, OR4K1, OR4K13, OR4K14, OR4K15, OR4K2, OR4K3, OR4K5, OR4L1, OR4M2, OR4P4, OR4Q2, OR4Q3, OR4X1, OR4X2, OR51A2, OR51A4, OR51A7, OR51B2, OR51B4, OR51B5, OR51D1, OR51F1, OR51F2, OR51G2, OR51I1, OR51L1, OR51M1, OR51Q1, OR51S1, OR51T1, OR52A5, OR52B4, OR52D1, OR52E2, OR52E4, OR52E6, OR52E8, OR52H1, OR52I2, OR52J3, OR52K1, OR52K2, OR52N1, OR52N4, OR52N5, OR56A1, OR56A3, OR56A4, OR56B1, OR5A2, OR5AC2, OR5AL1, OR5AN1, OR5AP2, OR5AR1, OR5B12, OR5B17, OR5B2, OR5B3, OR5D13, OR5D14, OR5D18, OR5F1, OR5H1, OR5H14, OR5H15, OR5H2, OR5H6, OR5I1, OR5J2, OR5K1, OR5K3, OR5K4, OR5L1, OR5L2, OR5M10, OR5M11, OR5M3, OR5M8, OR5M9, OR5P2, OR5T2, OR5T3, OR5V1, OR5W2, OR6B2, OR6C1, OR6C3, OR6C4, OR6C65, OR6C68, OR6C74, OR6C75, OR6C76, OR6K2, OR6K3, OR6K6, OR6M1, OR6N1, OR6X1, OR6Y1, OR7A10, OR7A17, OR7A5, OR7C1, OR7D2, OR7D4, OR7G1, OR7G2, OR8B2, OR8B3, OR8B4, OR8B8, OR8D1, OR8G1, OR8G5, OR8H2, OR8H3, OR8I2, OR8J1, OR8J3, OR8K3, OR8K5, OR9A2, OR9G1, OR9I1, OR9Q1

Column: pone.0282575.s004.xlsx-or_ksks-Unnamed_1
Genes (239): OR10A2, OR10A3, OR10A4, OR10C1, OR10D3, OR10G2, OR10G4, OR10G6, OR10G7, OR10G8, OR10G9, OR10H1, OR10H3, OR10H4, OR10H5, OR10J1, OR10J4, OR10J5, OR10K1, OR10K2, OR10R2, OR10W1, OR10X1, OR10Z1, OR11A1, OR11H2, OR11H4, OR11H6, OR11H7, OR12D1, OR12D2, OR12D3, OR13C2, OR13C3, OR13C5, OR13C8, OR13C9, OR13D1, OR14A16, OR14J1, OR14K1, OR1A1, OR1D2, OR1E2, OR1J1, OR1J2, OR1J4, OR1K1, OR1L1, OR1L3, OR1L4, OR1L6, OR1N1, OR1N2, OR1S1, OR2A1, OR2A14, OR2A2, OR2A25, OR2A7, OR2AG1, OR2AK2, OR2AP1, OR2B2, OR2B6, OR2D3, OR2F1, OR2G3, OR2H1, OR2H2, OR2J2, OR2J3, OR2L13, OR2L2, OR2L3, OR2L5, OR2L8, OR2M2, OR2M3, OR2M4, OR2M5, OR2M7, OR2T1, OR2T10, OR2T12, OR2T2, OR2T27, OR2T3, OR2T34, OR2T35, OR2T5, OR2V2, OR2W1, OR3A1, OR3A3, OR4A15, OR4A5, OR4C11, OR4C12, OR4C13, OR4C15, OR4C16, OR4C45, OR4C46, OR4C6, OR4D10, OR4D11, OR4D2, OR4D9, OR4E1, OR4F15, OR4F16, OR4K1, OR4K13, OR4K15, OR4K17, OR4K2, OR4K5, OR4L1, OR4M1, OR4N4, OR4N5, OR4P4, OR4Q2, OR4S1, OR4S2, OR4X1, OR4X2, OR51A2, OR51B2, OR51B4, OR51B5, OR51B6, OR51E2, OR51F2, OR51G1, OR51G2, OR51I2, OR51L1, OR51T1, OR51V1, OR52A1, OR52B2, OR52B6, OR52E1, OR52E2, OR52E4, OR52E5, OR52E8, OR52H1, OR52I1, OR52K1, OR52L1, OR52M1, OR52N1, OR52N2, OR52N5, OR56A1, OR56A3, OR56A5, OR56B4, OR5A1, OR5A2, OR5AK2, OR5AR1, OR5AS1, OR5B12, OR5B2, OR5B21, OR5B3, OR5D14, OR5D16, OR5D18, OR5H1, OR5H14, OR5H15, OR5H2, OR5H6, OR5K1, OR5K2, OR5K3, OR5L1, OR5L2, OR5M1, OR5M10, OR5M11, OR5M3, OR5M8, OR5P3, OR5T1, OR5T3, OR5V1, OR6B3, OR6C2, OR6C3, OR6C4, OR6C6, OR6C65, OR6C70, OR6C75, OR6C76, OR6K3, OR6K6, OR6M1, OR6N1, OR6N2, OR6P1, OR6T1, OR6V1, OR7A10, OR7A17, OR7A5, OR7C2, OR7D2, OR7D4, OR7E24, OR7G1, OR7G3, OR8A1, OR8B12, OR8B3, OR8B4, OR8B8, OR8D1, OR8D2, OR8G5, OR8H1, OR8H2, OR8H3, OR8I2, OR8J2, OR8K1, OR8K5, OR8U1, OR8U3, OR9G1, OR9G4, OR9I1, OR9Q2
